Paper: PMC4633888
Source: Rummagene, which extracts columns of genes from supplementary tables. Genes are given as human symbols even where the study used another organism, and not in the table's order.

Column: main.nxml--Gene
Caption: live birth, number of first degree relatives with breast cancer, and previous biopsy number/outcome. **Table 1**  Polyfactorial risk model — genes, SNPs and functionACACArs2252757COMTCYP11B2CYP19CYP1A1CYP1B1rs10012EPHXERCC5ESR1IGF2INSKLK10MSH6RAD51L3SOD2TNFSF6VDRXPCXRCC2
Genes (19): ESR1 ERCC5 XRCC2 MSH6 ACACA INS EPHX1 XPC CYP11B2 CYP1A1 KLK10 CYP1B1 IGF2 FASLG SOD2 RAD51D VDR COMT CYP19A1
